Paper: PMC8716851
Gene lists read by software from the paper's tables and supplementary files (Rummagene). Names were converted to human gene symbols, whatever the organism studied; row order is not kept.

Column: Table_1.docx-0-DNA-based_NGS_sequencing_cancer-related_panel_of_the_following_131_genes
Caption: NGS analysis via DNA-based hybrid capture in formalin-fixed and paraffin-embedded primary tumor tissue ( **Additional File 1**)  Click here for additional data file
Genes (15): HMCN1, DDR2, MLH1, ACVR1, ROS1, KIT, PTCH1, ATRX, ESR1, CDK4, FLT4, PDGFRB, VEGFB, NF1, STAG2

Column: Table_1.docx-0-DNA-based_NGS_sequencing_cancer-related_panel_of_the_following_131_genes_1
Caption: NGS analysis via DNA-based hybrid capture in formalin-fixed and paraffin-embedded primary tumor tissue ( **Additional File 1**)  Click here for additional data file
Genes (15): HNF1A, B2M, STAT6, SDHA, FLT1, FAT1, MPL, NF2, KLF4, AKT1, PIK3CA, PTEN, CDK6, FUBP1, DDX3X

Column: Table_1.docx-0-DNA-based_NGS_sequencing_cancer-related_panel_of_the_following_131_genes_2
Caption: NGS analysis via DNA-based hybrid capture in formalin-fixed and paraffin-embedded primary tumor tissue ( **Additional File 1**)  Click here for additional data file
Genes (14): PIK3CB, MSH2, CDKN2A, KRAS, HRAS, FBXW7, TERT, GNA11, SETD2, BCL2L11, PTPN11, KDR, NOTCH1, AKT2

Column: Table_1.docx-0-DNA-based_NGS_sequencing_cancer-related_panel_of_the_following_131_genes_3
Caption: NGS analysis via DNA-based hybrid capture in formalin-fixed and paraffin-embedded primary tumor tissue ( **Additional File 1**)  Click here for additional data file
Genes (15): SMAD4, TP53, ALK, NR3C1, FGF4, RAF1, PIK3R1, MSH6, IDH1, BCOR, MAP2K1, GNAQ, CDKN2B, VHL, DNMT3A

Column: Table_1.docx-0-DNA-based_NGS_sequencing_cancer-related_panel_of_the_following_131_genes_4
Caption: NGS analysis via DNA-based hybrid capture in formalin-fixed and paraffin-embedded primary tumor tissue ( **Additional File 1**)  Click here for additional data file
Genes (15): MTOR, TRAF7, RB1, CDKN2C, IDH2, EGFR, BRAF, PLCG1, APC, NRAS, YAP1, FGFR1, SMARCA4, MAPK1, GNAS

Column: Table_1.docx-0-DNA-based_NGS_sequencing_cancer-related_panel_of_the_following_131_genes_5
Caption: NGS analysis via DNA-based hybrid capture in formalin-fixed and paraffin-embedded primary tumor tissue ( **Additional File 1**)  Click here for additional data file
Genes (14): EPCAM, FGFR2, IRS2, BRCA1, H3-3A, CHEK2, NTRK1, TSC1, AR, MDM2, MYB, SMARCB1, PMS2, RELA

Column: Table_1.docx-0-DNA-based_NGS_sequencing_cancer-related_panel_of_the_following_131_genes_6
Caption: NGS analysis via DNA-based hybrid capture in formalin-fixed and paraffin-embedded primary tumor tissue ( **Additional File 1**)  Click here for additional data file
Genes (14): MYC, CIC, RET, SMARCE1, ERBB2, MDM4, FGFR3, NTRK2, ARAF, HDAC4, TSC2, JAK1, POLE, BRCA2

Column: Table_1.docx-0-DNA-based_NGS_sequencing_cancer-related_panel_of_the_following_131_genes_7
Caption: NGS analysis via DNA-based hybrid capture in formalin-fixed and paraffin-embedded primary tumor tissue ( **Additional File 1**)  Click here for additional data file
Genes (14): ARID2, MYCN, CBL, H3C2, JAK2, RGPD3, USP8, POLR2A, FGFR4, NTRK3, SMO, CTNNB1, MEN1, ERBB3

Column: Table_1.docx-0-DNA-based_NGS_sequencing_cancer-related_panel_of_the_following_131_genes_8
Caption: NGS analysis via DNA-based hybrid capture in formalin-fixed and paraffin-embedded primary tumor tissue ( **Additional File 1**)  Click here for additional data file
Genes (14): KDM5A, ERBB4, SRC, FLT3, NAB2, CCND2, MET, PDGFRA, H3C3, RICTOR, PPM1D, VEGFA, ATM, DAXX
